Gene lists read by software from the paper's tables and supplementary files (Rummagene). Names were converted to human gene symbols, whatever the organism studied; row order is not kept.

Genes (7): ALK, CDK4, MDM2, MET, MYC, RET, ROS1
Column: 41379_2018_182_MOESM2_ESM.docx-0-Gene_inquired
Caption: GmbH, Bremerhaven, Germany according to manufacturer’s instructions. Further information is available in Supplementary Table **S2**  Supplementary Table S2

Paper: PMC6760650
